Paper: PMC9872139
Source: Rummagene, which extracts columns of genes from supplementary tables. Genes are given as human symbols even where the study used another organism, and not in the table's order.

Column: DataSheet_1.docx-3-Gene_name
Caption: select non-zero variables declined. This is briefly illustrated in supplementary file part II and **Table S1**  Click here for additional data file
Genes (25): ABCA8, CDKL3, CIT, DOCK3, EPPK1, ERBB2, ERBB3, FSHR, GPRASP1, GRIP2, HIP1, IFT52, ITPR2, KATNAL1, KLHL41, MAML2, NELL2, NRXN2, PARP8, PEG3, SLC9A4, SLC9A8, SP3, TP53, ZNF608

Column: DataSheet_1.docx-3-Gene_name_1
Caption: select non-zero variables declined. This is briefly illustrated in supplementary file part II and **Table S1**  Click here for additional data file
Genes (25): AFDN, ANK3, CADPS, CASZ1, CFAP251, DISP3, DNAH10, DYNC2H1, EXOC2, GABRA4, GMPS, GRIA4, IFT140, IFT88, LAMA1, MDN1, MYH14, PRPF3, RECQL, RLF, SIN3B, SLITRK4, TANC1, TYK2, UBTF

Column: DataSheet_1.docx-3-Gene_name_2
Caption: select non-zero variables declined. This is briefly illustrated in supplementary file part II and **Table S1**  Click here for additional data file
Genes (25): ADAMTS20, AEBP1, ALMS1, ATP7B, ATP8B3, CD68, CDHR3, CHD1L, CNTN3, COL12A1, CPT1A, EVPL, FGA, GPATCH8, ITSN2, LAMC1, MFSD8, NLRP9, NUP98, OR11L1, RUFY1, SETDB1, SLAMF1, TASOR2, XRN1

Column: DataSheet_1.docx-3-Gene_name_3
Caption: select non-zero variables declined. This is briefly illustrated in supplementary file part II and **Table S1**  Click here for additional data file
Genes (25): ADGRF5, ANKRD11, BAZ2A, CNGA2, CPED1, CRAT, DENND4C, DNAJC13, DSG3, EEF1AKMT4-ECE2, KRT9, MDGA2, MKI67, MYO3B, MYO5C, NLRP7, PACS2, PARP3, PDZD2, POC1B, PRR14, PYGM, SEL1L3, USO1, XRCC1
